Gene lists read by software from the paper's tables and supplementary files (Rummagene). Names were converted to human gene symbols, whatever the organism studied; row order is not kept.

Genes (8): DMPK, TBP, HTT, C9orf72, NOTCH2NLC, ATXN1, CNBP, TWNK
Column: sciadv.ade2044.nxml--Unnamed_0
Caption: following 10,000 iterations of bootstrap sampling of ExpansionHunter allele lengths in the control cohort (**Table 4**)  Data-derived repeat length thresholds using the 99.9th percentile statistical threshold and number of patients with sALS and sFTD exceeding the thresholdFTDALS1HDHDL2SBMASCA1SCA2SCA3/MJDSCA6SCA7SCA8SCA10SCA12SCA17SCA36FRDANIIDFRAXA/FXTASDM1DM2

Genes (16): ATXN10, JPH3, NOP56, TBP, DMPK, CNBP, C9orf72, ATXN7, FXN, TWNK, ATXN1, NOTCH2NLC, PPP2R2B, AR, CACNA1A, HTT
Column: sciadv.ade2044.nxml--Disease_ID

Paper: PMC10162670
